Paper: PMC4971129
Source: Rummagene, which extracts columns of genes from supplementary tables. Genes are given as human symbols even where the study used another organism, and not in the table's order.

Column: main.nxml--Primer_Name
Caption: and ACTB gene was used as an internal control. Primer sequences are listed in **Table 2**  qPCR primer sequencesACTBVE-cadherinFLT1KDRTIE1TIE2EndoglinCalponin1
Genes (6): ACTB CDH5 FLT1 KDR TEK TIE1
